Paper: PMC9306051
Source: Rummagene, which extracts columns of genes from supplementary tables. Genes are given as human symbols even where the study used another organism, and not in the table's order.

Column: 12920_2022_1315_MOESM3_ESM.xlsx-Sheet2-Gene_Symbol; 12920_2022_1315_MOESM2_ESM.xlsx-Sheet2-Gene_Symbol
Caption: coverage of the targeted regions was 98.97% for the ≥ 10 × reads and 98.5**3**  Additional file3. Supplementary table 3. Three variants retain after the filtering
Genes (18): CLCNKB, COL11A2, COL1A2, EDNRA, ENPP1, GJB2, HOMER2, MGP, MYH9, OPA1, PEX6, PEX7, POLR1D, TFAP2A, TMPRSS3, TMPRSS4, TWNK, WFS1

Column: 12920_2022_1315_MOESM1_ESM.docx-0-ABCD1
Caption: to deafness gene NGS panel analysis, including 406 deafness genes (shown in Additional file **1**)  Additional file 1. Supplementary figure 1, 2, 3 and Supplementary table 1
Genes (48): ADGRV1, ANKRD11, ATRX, BSND, CDC14A, CISD2, COCH, COL4A5, CRTAP, DIAPH3, DSPP, EHMT1, ERCC8, FGF3, FLNA, GAB1, GJA1, GNAI3, GSTP1, HOXA1, HSPA1L, ILDR1, KCNQ4, LMX1A, MARVELD2, MYO15A, NDRG1, OFD1, P2RX2, PCNA, PEX12, PEX5, PLOD3, POLR1C, PROKR2, RAF1, RPGR, SEMA3E, SLC17A8, SLC44A4, SMARCB1, SOX2, SUCLG1, THOC1, TMPRSS3, TRIOBP, TXNL4A, USH2A

Column: 12920_2022_1315_MOESM1_ESM.docx-0-ABHD12
Caption: to deafness gene NGS panel analysis, including 406 deafness genes (shown in Additional file **1**)  Additional file 1. Supplementary figure 1, 2, 3 and Supplementary table 1
Genes (48): AIFM1, AP1S1, BCAP31, BTD, CDH23, CLCN7, COL11A1, COL4A6, CRYM, DLX5, DVL1, ELAC2, ESPN, FGF8, FLNB, GALE, GJB1, GPC3, GSTT1, HOXA11, HSPA2, IRX5, KITLG, LOXHD1, MASP1, MYO1A, NEFL, OPA1, P3H1, PDE1C, PEX13, PEX6, PLP1, POLR1D, PRPS1, RDX, RPS6KA3, SERAC1, SLC19A2, SLC4A11, SMPX, SOX9, SYNE4, THRB, TMPRSS4, TRMU, TYMP, VHL

Column: 12920_2022_1315_MOESM1_ESM.docx-0-ABHD5
Caption: to deafness gene NGS panel analysis, including 406 deafness genes (shown in Additional file **1**)  Additional file 1. Supplementary figure 1, 2, 3 and Supplementary table 1
Genes (49): AK2, ARSL, BCOR, CABP2, CEACAM16, CLCNKA, COL11A2, COL9A1, DCDC2, DMP1, ECM1, ELMOD3, ESRP1, FGF9, FLVCR2, GATA3, GJB2, GPSM2, GUCY2D, HOXA2, IARS2, ITM2B, KRT9, LRP2, MCM2, MITF, MYO1E, NELL2, OSBPL2, PABPN1, PDSS1, PEX14, PEX7, PMP22, POU3F4, PRRX1, RECQL4, RRM2B, SERPINB6, SLC22A4, SLC52A2, SNAI2, SPARC, TBC1D24, TIMM8A, TNC, TSHZ1, TYR, WBP2

Column: 12920_2022_1315_MOESM1_ESM.docx-0-ACO2
Caption: to deafness gene NGS panel analysis, including 406 deafness genes (shown in Additional file **1**)  Additional file 1. Supplementary figure 1, 2, 3 and Supplementary table 1
Genes (49): ALMS1, ASPA, BCS1L, CACNA1D, CHD7, CLCNKB, COL1A1, COL9A2, DCHS1, DMXL2, EDN1, ENPP1, ESRRB, FGFR1, FOXC1, GDF3, GJB3, GRHL2, HARS1, HOXB1, IDS, KARS1, LAMA3, LRP4, MEOX1, MPZ, MYO3A, NF2, OSTM1, PAX1, PDSS2, PEX16, PHYH, PNPLA8, POU4F3, PTPN11, REST, S1PR2, SERPINF1, SLC25A4, SLC52A3, SNX10, SPTBN4, TBX22, TJP2, TNFRSF11A, TSPEAR, UBR1, WFS1

Column: 12920_2022_1315_MOESM1_ESM.docx-0-ACOX1
Caption: to deafness gene NGS panel analysis, including 406 deafness genes (shown in Additional file **1**)  Additional file 1. Supplementary figure 1, 2, 3 and Supplementary table 1
Genes (49): ALX3, ATP1A3, BDP1, CATSPER2, CHM, CLDN14, COL1A2, COLEC10, DDX11, DNA2, EDN3, EPS8, EYA1, FGFR2, FOXI1, GDF5, GJB6, GRXCR1, HARS2, HPD, IFITM5, KAT6B, LARS2, LRTOMT, MET, MPZL2, MYO6, NLRP3, OTOA, PAX2, PDZD7, PEX19, PIGL, PNPT1, PPIB, PTPRQ, RIPOR2, SALL1, SERPINH1, SLC26A4, SLC9A1, SOD1, SQSTM1, TCIRG1, TMC1, TNFRSF11B, TUBB4A, UGT1A1, WHRN

Column: 12920_2022_1315_MOESM1_ESM.docx-0-ACTB
Caption: to deafness gene NGS panel analysis, including 406 deafness genes (shown in Additional file **1**)  Additional file 1. Supplementary figure 1, 2, 3 and Supplementary table 1
Genes (49): ALX4, ATP2B2, BEAN1, CCDC50, CHSY1, CLIC5, COL2A1, COLEC11, DHODH, DNAJC17, EDNRA, EPS8L2, EYA4, FGFR3, FREM1, GDF6, GLYAT, GRXCR2, HGF, HSD17B10, IFNLR1, KCNE1, LHFPL5, MAF, MFN2, MSRB3, MYO7A, NOG, OTOF, PAX3, PEX1, PEX2, PJVK, POLD1, PPIP5K2, PTPRR, RNASEH1, SALL4, SETBP1, SLC26A5, SLITRK6, SOD2, ST3GAL5, TCOF1, TMEM126A, TNFSF11, TUBB4B, UQCC2, XPNPEP3

Column: 12920_2022_1315_MOESM1_ESM.docx-0-ACTG1
Caption: to deafness gene NGS panel analysis, including 406 deafness genes (shown in Additional file **1**)  Additional file 1. Supplementary figure 1, 2, 3 and Supplementary table 1
Genes (49): AMER1, ATP6V1B1, BMP1, CD151, CIB2, CLPP, COL4A3, COQ6, DIABLO, DNAJC3, EDNRB, ERAL1, FAT4, FKBP10, FUCA1, GFER, GMPPA, GSC, HMX1, HSD17B4, IGF1, KCNJ10, LHX3, MAN2B1, MGP, MYH14, NARS2, NOP56, OTOG, PCDH15, PEX10, PEX26, PLCB4, POLG, PQBP1, RAB23, RNASET2, SCO1, SIX1, SLC29A3, SMAD4, SOST, STRC, TECTA, TMEM132E, TP63, TWIST1, USH1C, YAP1

Column: 12920_2022_1315_MOESM1_ESM.docx-0-ADCY1
Caption: to deafness gene NGS panel analysis, including 406 deafness genes (shown in Additional file **1**)  Additional file 1. Supplementary figure 1, 2, 3 and Supplementary table 1
Genes (47): ANKH, ATP6V1B2, BRAF, CD164, CIDEA, CLRN1, COL4A4, COX6B1, DIAPH1, DNMT1, EFTUD2, ERCC6, FGF10, FKBP14, FXN, GIPC3, GMPPB, GSDME, HOMER2, HSPA1A, IL13, KCNQ1, LMNA, MANBA, MYH9, NDP, NSD1, OTOGL, PCDH9, PEX11B, PEX3, PLEKHM1, POLG2, PROK2, RAB40AL, ROR1, SEC23A, SIX5, SLC33A1, SMARCA4, SOX10, SUCLA2, TFAP2A, TMIE, TPRN, TWNK, USH1G

Column: 12920_2022_1315_MOESM2_ESM.xlsx-RawData-Unnamed_8
Caption: regions was 98.97% for the ≥ 10 × reads and 98.53% for the ≥ **2**  Additional file 2. Supplementary table 2. The list of 3255 variants in Raw Data
Genes (381): ABCD1, ABHD12, ABHD5, ACOX1, ACTB, ACTG1, ADCY1, ADGRV1, ADI1, AIFM1, AK2, ALMS1, ALX3, ALX4, ANKH, ANKRD11, AP1S1, ARSL, ASPA, ATP1A3, ATP2B2, ATP6V1B1, ATP6V1B2, ATRX, BCL2L2-PABPN1, BCOR, BCS1L, BDP1, BMP1, BRAF, BSND, BTD, C10orf105, C1orf50, CABP2, CACNA1D, CATSPER2, CCDC50, CD151, CD164, CDC14A, CDH23, CEACAM16, CHD7, CHM, CHSY1, CIB2, CIDEA, CISD2, CKMT1B, CLCN7, CLCNKA, CLCNKB, CLIC5, CLPP, CLRN1, COCH, COL11A1, COL11A2, COL1A1, COL1A2, COL2A1, COL4A3, COL4A4, COL4A5, COL4A6, COL9A1, COL9A2, COLEC11, COQ6, COX6B1, CRTAP, CRYM, DCDC2, DCHS1, DDX11, DHODH, DIABLO, DIAPH1, DIAPH3, DLX5, DMP1, DMXL2, DNA2, DNAJC17, DNMT1, DSPP, DVL1, ECM1, EDN1, EDN3, EDNRA, EDNRB, EFTUD2, EHMT1, ELAC2, ELMOD3, ENPP1, ENTPD5, EPS8, EPS8L2, ERAL1, ERCC6, ERCC8, ESPN, ESRP1, ESRRB, EYA1, EYA4, FAM131C, FAT4, FGF3, FGF9, FGFR1, FGFR2, FGFR3, FKBP10, FKBP14, FLNA, FLNB, FLVCR2, FOXC1, FOXI1, FREM1, FUCA1, FXN, GAB1, GALE, GATA3, GDF3, GFER, GIPC3, GJB2, GLYAT, GMPPA, GMPPB, GNAI3, GPC3, GPSM2, GRHL2, GRXCR1, GRXCR2, GSC, GSDME, GSTP1, GSTT1, GSTT4, GUCY2D, HDAC9, HGF, HMX1, HOMER2, HOXA1, HOXB1, HPD, HSD17B10, HSD17B4, HSPA2, IARS2, IDS, IFITM5, IFNLR1, IL13, ILDR1, IRX5, ITM2B, KARS1, KAT6B, KCNE1, KCNJ10, KCNQ1, KCNQ4, KITLG, KRT9, LAMA3, LARS2, LHX3, LMNA, LMX1A, LOC102723475, LOXHD1, LRP2, LRP4, LRTOMT, MAF, MAN2B1, MANBA, MARVELD2, MASP1, MCM2, MEOX1, MET, MFN2, MGP, MITF, MPZ, MPZL2, MSRB3, MYH14, MYH9, MYO15A, MYO1E, MYO3A, MYO6, MYO7A, NARS2, NBPF10, NBPF19, NBPF20, NDP, NDRG1, NDUFAF2, NEFL, NELL2, NF2, NLRP3, NOG, NOP56, NSD1, NUMA1, OFD1, OPA1, OSBPL2, OSTM1, OTOA, OTOF, OTOG, OTOGL, P2RX2, P3H1, PABPN1, PAX1, PAX2, PAX3, PCDH15, PCDH9, PDE1C, PDSS1, PDZD7, PEX1, PEX10, PEX11B, PEX12, PEX14, PEX16, PEX19, PEX2, PEX3, PEX5, PEX6, PEX7, PGBD3, PHYH, PIGL, PJVK, PLCB4, PLOD3, PMP22, PNPLA8, PNPT1, POLD1, POLG, POLG2, POLR1D, POU3F4, PPIB, PPIP5K2, PROKR2, PTPN11, PTPRB, PTPRR, RAF1, RDX, RECQL4, REST, RIPOR2, RNASEH1, RNASET2, ROR1, RPGR, RPS6KA3, RRM2B, S1PR2, SALL1, SALL4, SCO1, SCO2, SEC23A, SEMA3E, SERAC1, SERPINB6, SERPINF1, SERPINH1, SETBP1, SFTPC, SIX1, SIX5, SLC17A8, SLC19A2, SLC25A4, SLC26A4, SLC26A5, SLC29A3, SLC33A1, SLC44A4, SLC4A11, SLC52A2, SLC52A3, SLC9A1, SLC9B1, SLITRK6, SMAD4, SMARCA4, SMARCB1, SMPX, SNAI2, SNX10, SNX22, SOD1, SOD2, SOX10, SOX9, SPARC, SPATA22, SPTBN4, SQSTM1, ST3GAL5, STRC, SUCLA2, SUCLG1, SYNE4, TBX22, TCIRG1, TCOF1, TECTA, TFAP2A, THOC1, THRB, TIMM8A, TJP2, TMC1, TMEM132E, TMIE, TMPRSS3, TMPRSS4, TNC, TNFRSF11A, TNFRSF11B, TNFSF11, TP63, TPRN, TRIOBP, TRMU, TSHZ1, TSPEAR, TUBB4A, TWIST1, TWNK, TXNL4A, TYMP, UBR1, UGT1A1, UGT1A10, UGT1A3, UGT1A4, UGT1A5, UGT1A6, UGT1A7, UGT1A8, UGT1A9, UQCC2, USH1C, USH2A, USP14, UTS2B, VHL, WBP2, WFS1, WHRN, XPNPEP3, YAP1
